Gene lists read by software from the paper's tables and supplementary files (Rummagene). Names were converted to human gene symbols, whatever the organism studied; row order is not kept.

Genes (7): BNIPL, MCL1, NDUFAF5, APH1A, RSAD2, CTSK, CDC42SE1
Column: 41598_2020_75690_MOESM2_ESM.xlsx-Suppl_Table_2-Unnamed_6
Caption: In the 1q**2**  Supplementary Table 2

Genes (8): APH1A, MRPS21, NDUFAF5, CDC42SE1, BNIPL, RSAD2, CTSK, MCL1
Column: 41598_2020_75690_MOESM2_ESM.xlsx-Suppl_Table_2-Unnamed_14
Caption: In the 1q**2**  Supplementary Table 2

Paper: PMC7645414
